Paper: PMC11120853
Source: Rummagene, which extracts columns of genes from supplementary tables. Genes are given as human symbols even where the study used another organism, and not in the table's order.

Column: ijms-25-05288.nxml-Table_1-Molecule
Genes (8): ARG1 GSTA4 SLC1A5 HK2 IDO1 FASN SLC2A1 ARG2
